Gene lists read by software from the paper's tables and supplementary files (Rummagene). Names were converted to human gene symbols, whatever the organism studied; row order is not kept.

Genes (449): ABCC3 ABCC8 ACE ACTA2 ACTG2 ACTN1 ADAM12 ADAM19 ADAMTS2 ADAMTS3 AEBP1 ALDOC ALOX15 ALPK2 ANKRD1 ANXA1 ANXA2 APCDD1L AQP1 AQP5 ARAP3 AREG ARL4C ARSJ ASF1B ASPM ATP23 AVIL BARX1 BDKRB2 BGN BHMT BIRC5 BMAL1 BUB1B C11orf87 C1QL3 C1R C6orf141 CA3 CABP1 CACNG2 CACNG5 CAMK1G CAMK2A CARD16 CAVIN1 CAVIN3 CCL2 CCN1 CCNA2 CCNB1 CCNB2 CD248 CD300LG CD70 CD93 CDC20 CDC6 CDCA2 CDCA3 CDCA5 CDCA7 CDK1 CDK4 CDKN2C CDKN3 CELSR1 CENPA CENPF CFAP107 CFB CFH CFI CHAF1B CHI3L1 CHI3L2 CHIC2 CHN1 CKAP2L CKS2 CLEC5A CLIC1 CLIC6 CMYA5 CNN1 CNPY1 CNTN3 COL14A1 COL15A1 COL17A1 COL1A1 COL1A2 COL22A1 COL3A1 COL4A1 COL4A2 COL5A2 COL6A2 CREG2 CRIP1 CSDC2 CST1 CTHRC1 CXCL10 CXCL13 CXCL6 CXCL9 CYP27B1 DAO DCTN2 DDIAS DDIT4L DDN DEPP1 DES DGCR6 DIRAS3 DKK1 DLK1 DLX1 DLX2 DLX5 DLX6 DMRTA2 DPP4 DPPA4 DPYD DRAXIN DTX3 DUSP5 DYNLT5 E2F2 E2F7 EBF3 ECEL1 EGFR EMILIN1 EMILIN2 EMP3 EN1 EN2 ENPEP EPCIP EPHA2 EPHA3 ERP27 ESCO2 ESM1 ESPL1 EVC EXOC3L2 F2RL3 F3 F5 FABP5 FAM110C FAM20C FAM90A1 FCGBP FEV FGFBP2 FLNA FN1 FOSL1 FOXA1 FOXD3 FOXJ1 FOXR1 FRMPD4 FSTL1 G0S2 GABRD GAL GALNT5 GALR1 GAS2L3 GBP1 GDF15 GLP1R GNG12 GNG8 GPRC5A GPX8 GRB14 GRIN3A GSX2 GTSE1 HAMP HASPIN HBA1 HBA2 HBB HOXA11 HOXA2 HOXA4 HOXA5 HOXA6 HOXA7 HOXB13 HOXB2 HOXB3 HOXB4 HOXB5 HOXB8 HOXC10 HOXC11 HOXC13 HOXC8 HOXC9 HOXD10 HOXD11 HOXD13 HOXD3 HOXD4 HOXD9 HPR HS3ST3B1 HSPA6 HSPG2 HTRA3 IBSP ICAM1 IGF2 IGF2BP3 IGFBP2 IGFBP3 IGFBP4 IGFBP5 IL13RA2 IL2RA INSYN2B IQGAP3 ISL2 ITGA1 ITGA5 ITGB3 ITK JAG1 KCNE4 KCNE5 KCNJ11 KCNN4 KCNV1 KIF11 KIF14 KIF15 KIF18A KIF20A KIF2C KIF4A KIFC1 KLHDC8A KRT222 KSR2 LAMB1 LAMC1 LCNL1 LMNB1 LNX1 LOX LOXL1 LOXL2 LOXL4 LRRC74A LTF LUM MAB21L1 MAB21L2 MARCO MARVELD3 MAT1A MBD6 MCAM MCUB MEDAG MEOX2 METTL1 MGP MMP11 MMP12 MMP13 MMP14 MMP7 MMP9 MOXD1 MPPED1 MPZL2 MSMP MSN MSR1 MXRA5 MYBL2 MYBPC3 NAMPT NDC80 NEFM NEIL3 NEK2 NEUROD6 NEUROG2 NGFR NIBAN1 NID2 NKX3-2 NKX6-1 NMU NNMT NODAL NRGN NSUN7 NTS NXPH4 OLFM3 OR51E1 OSMR OSR1 OTOS OTP PAPPA2 PBK PCK1 PCLAF PCOLCE PDLIM1 PDLIM4 PHLDA2 PI15 PI3 PLA2G5 PLAT PLEKHG4B PLK1 PLP2 PLVAP PLXDC1 POSTN POU4F1 PPIC PPP4R4 PRKCG PRLHR PRRX2 PRSS23 PTX3 PXDNL RARRES2 RASL10A RASSF10 RBP1 RCAN1 RDH10 RGS16 S100A11 S100A8 S100A9 SAA2 SACK1D SCGN SCN9A SCNN1B SEC61G SEL1L3 SELE SELL SEMA3F SERPINA3 SERPINA5 SERPINE1 SERPING1 SERPINH1 SFRP2 SFRP4 SFRP5 SHCBP1 SIX2 SLC10A4 SLC10A6 SLC14A1 SLC18A3 SLC25A48 SLC30A3 SLC47A1 SLC6A17 SLC6A7 SLIT1 SLPI SMIM43 SNAI2 SNAP25 SOCS2 SOCS3 SOD2 SP9 SPC24 SPINK1 SPINK8 SPP1 SPRY1 SRPX2 SSTR2 STAC STC1 SUSD2 SV2B SYNPO TAC3 TAGLN TAGLN2 TENT5A TENT5B TFAP2B TFPI TGFB2 TGFBI THBD THBS1 TIMP1 TK1 TM4SF1 TMEM151B TMPRSS9 TMSB15A TMT1B TNC TNFAIP6 TNFRSF11B TNFRSF12A TNFSF18 TOM1L1 TOP2A TPX2 TRH TROAP TRPM8 TUBA1C TUBB6 TWIST1 TXLNB TYMS UBE2C UBE2T ULBP3 USH1C VASN VIM VOPP1 VSNL1 ZNF367
Column: DataSheet1.CSV--Unnamed_0; DataSheet1.CSV--genes
Caption: Click here for additional data file

Genes (1725): ABAT ABCA13 ABCC3 ABCC8 ABLIM3 ACBD7 ACE ACHE ACMSD ACSS3 ACTA2 ACTC1 ACTG2 ACTL6B ACTN1 ACY3 ADAM11 ADAM12 ADAM19 ADAMTS1 ADAMTS2 ADAMTS20 ADAMTS3 ADAMTS7 ADAMTSL4 ADAP1 ADARB2 ADCY2 ADCY8 ADCYAP1R1 ADGRA1 ADGRB3 ADGRG3 ADHFE1 ADM ADRA1A AEBP1 AGAP2 AGBL2 AHCYL1 AHR AJM1 AK5 AKAP11 AKAP14 AKAP5 AKAP6 AKR1C1 ALDH1A3 ALDH2 ALDH5A1 ALDOC ALPK2 ALPK3 AMER2 AMOT AMPH ANGPTL4 ANK2 ANK3 ANKRD29 ANKRD55 ANKS1B ANO1 ANO3 ANPEP ANXA1 ANXA2 ANXA3 APC2 APCDD1L APLN APOBEC3C APOBEC3F APOBEC3G APOBR AQP1 AQP5 AQP9 ARAP3 AREG ARFGEF3 ARHGAP18 ARHGAP44 ARHGDIG ARHGEF19 ARL4C ARNT2 ARPC1B ARPP21 ARSI ARSJ ASF1B ASIC2 ASIC4 ASPDH ASPH ASPM ASPN ATAD3C ATCAY ATF5 ATL1 ATOH8 ATP10A ATP1A2 ATP1A3 ATP6V0A1 ATP6V1H ATP8A1 ATP8A2 ATP9A ATRNL1 AVIL AVPR1A B3GALT2 B3GAT2 B3GNT5 B3GNT7 BACE2 BARHL1 BARX1 BASP1 BATF BATF3 BCL2A1 BCL3 BDKRB2 BEST4 BEX2 BEX5 BGN BIRC3 BIRC5 BMP2 BMP5 BPIFB4 BRIP1 BSN BST2 BTBD17 BTBD8 BTNL9 BUB1B C11orf87 C14orf132 C1QA C1QB C1QL3 C1QTNF4 C1QTNF6 C1R C1RL C1S C1orf115 C1orf54 C2CD4A C2CD4C C2orf66 C5AR1 C6orf118 C6orf141 C7orf57 CA11 CA3 CA4 CA9 CAB39L CABP1 CABP4 CACNA2D3 CACNG2 CACNG3 CACNG5 CADPS CALB1 CALCB CALHM1 CALHM5 CALY CAMK1G CAMK2A CAMK2G CAMK2N2 CAMK4 CAMKV CAPN5 CAPN6 CAPS CARD16 CARMIL2 CASKIN1 CASP4 CASP6 CASQ1 CASTOR1 CATSPERZ CAV1 CAVIN1 CAVIN2 CAVIN3 CBLN2 CBLN4 CBX7 CCDC150 CCDC160 CCDC18 CCDC8 CCDC85A CCK CCKBR CCL13 CCL18 CCL19 CCL2 CCL26 CCN1 CCN2 CCNA2 CCNB1 CCNB2 CCNF CD151 CD163 CD2 CD248 CD276 CD300E CD300LG CD36 CD38 CD3E CD63 CD70 CD72 CD74 CD93 CDC20 CDC42EP5 CDC6 CDCA2 CDCA3 CDCA4 CDCA5 CDCP1 CDH10 CDH18 CDH20 CDH22 CDH6 CDH8 CDH9 CDHR1 CDK1 CDK2 CDK4 CDK5R1 CDK5R2 CDKL2 CDKN2A CDKN2C CDKN3 CDT1 CEBPD CELF3 CELF5 CELSR1 CEND1 CENPA CENPF CENPH CENPI CENPK CENPM CENPU CEP135 CFAP100 CFAP107 CFAP141 CFAP144 CFAP157 CFAP161 CFAP45 CFAP57 CFAP73 CFB CFH CFI CGAS CHADL CHAF1A CHAF1B CHD5 CHGA CHGB CHI3L1 CHI3L2 CHIC2 CHN1 CHODL CHRM1 CHRM4 CHRM5 CHRNA9 CHRNB2 CHST1 CHST2 CIBAR2 CITED1 CKAP2L CKM CKMT1A CKMT1B CKS2 CLCF1 CLDN1 CLDN4 CLEC11A CLEC18B CLEC2B CLEC2L CLEC5A CLEC9A CLIC1 CLIC6 CLMP CLTA CLTB CLVS1 CLVS2 CMTM4 CMTM5 CMYA5 CNIH3 CNN1 CNN2 CNNM1 CNPY1 CNRIP1 CNTFR CNTN1 CNTN3 CNTNAP2 CNTNAP4 CNTNAP5 COL12A1 COL14A1 COL15A1 COL1A1 COL1A2 COL22A1 COL3A1 COL4A1 COL4A2 COL5A1 COL5A2 COL5A3 COL6A1 COL6A2 COL8A1 COL8A2 COL9A3 COLGALT1 COMP COPZ2 CORO6 COX6B2 COXFA4L2 COXFA4L3 CP CPE CPLX1 CPLX2 CPLX3 CPNE5 CPNE9 CRABP1 CREG2 CRH CRHBP CRIP1 CRLF1 CRTAC1 CRY2 CRYGS CSDC2 CSGALNACT1 CSMD1 CST1 CSTA CTHRC1 CTSC CTSK CTSZ CUX2 CXCL1 CXCL10 CXCL11 CXCL13 CXCL3 CXCL5 CXCL6 CXCL8 CXCL9 CXXC4 CYBA CYP1B1 CYP27B1 CYP46A1 CYP4X1 CYS1 CYTIP DAAM2 DAO DCAF5 DCBLD2 DCLK2 DCN DDIAS DDIT4L DDN DDX25 DEGS2 DEPP1 DES DGCR6 DGKB DGKE DGKK DHH DIRAS2 DIRAS3 DISP2 DISP3 DKK1 DLG3 DLGAP3 DLGAP5 DLK1 DLL3 DLL4 DLX2 DLX5 DMRTA2 DMTN DNAI3 DNAI4 DNAJC12 DNAJC22 DNM1 DOCK3 DOK2 DOK3 DOK6 DPP10 DPP4 DPT DPYD DRAXIN DRC1 DRC12 DRD1 DRD5 DSCAML1 DSG2 DUSP26 DUSP5 DUSP6 DUSP9 DYNLT5 E2F1 E2F2 E2F7 EBF2 EBF3 ECSCR EDIL3 EDNRB EEPD1 EFEMP1 EFEMP2 EFHB EFHD1 EFNB2 EGFR EHD2 EHD3 EIF4E1B ELFN2 EMILIN1 EMILIN2 EMILIN3 EMP1 EMP3 EMX1 EN1 EN2 ENHO ENPEP ENPP1 ENTPD3 EPB41L3 EPHA10 EPHA2 EPHA3 EPHB4 EPO ERC2 EREG ERMN ERP27 ERRFI1 ESCO2 ESM1 ESPL1 ESPNL ETNPPL EVA1B EVC EXOC3L1 EXOC3L2 EXPH5 F11R F13A1 F2RL3 F3 F5 FA2H FAAH FAAP24 FABP5 FABP7 FADS1 FADS2 FADS6 FAIM2 FAM107A FAM110B FAM110C FAM114A1 FAM131C FAM163B FAM167A FAM171A1 FAM180A FAM20C FAM216B FAM81A FAM81B FANCD2 FAP FAT3 FBLN1 FBLN5 FBXL16 FBXO2 FBXO41 FCER1G FCGBP FCGR2C FCHSD1 FCHSD2 FERMT1 FEZF2 FGF13 FGFBP2 FGFBP3 FHAD1 FHDC1 FKBP10 FLNA FLRT1 FLT4 FMO2 FMOD FN1 FNDC1 FOSL1 FOSL2 FOXD3 FOXJ1 FOXR1 FOXS1 FPR3 FREM2 FRMPD1 FRMPD4 FRRS1L FRY FRZB FSD1L FSTL1 FSTL4 FTL FUT9 FXYD7 FYB2 FZD1 FZD7 G0S2 GABBR1 GABBR2 GABRA3 GABRB1 GABRD GABRG1 GABRG2 GAD1 GAD2 GADD45A GAL GALNT13 GALNT17 GALNT3 GALNT5 GALNT9 GALNTL6 GAPT GAREM2 GAS1 GAS2L3 GAST GATA4 GATA6 GBP1 GDF10 GDF15 GEM GFRA3 GGH GGTA1 GINS1 GINS2 GINS4 GJA4 GJB2 GJB6 GJD2 GJD3 GLI2 GLIPR1 GLP1R GLP2R GLT1D1 GLUD1 GNAO1 GNAS GNG12 GNG13 GNG3 GNG5 GNLY GOLGA7B GPIHBP1 GPM6A GPM6B GPNMB GPR158 GPR17 GPR21 GPR22 GPR26 GPR27 GPR3 GPR4 GPR45 GPR61 GPR75 GPR83 GPR84 GPRC5A GPRC5B GPX7 GPX8 GRAP GRB14 GREB1L GREM2 GRIA4 GRID1 GRID2 GRIN1 GRIN2B GRIN3A GRK3 GRM2 GRM3 GSX2 GTSE1 GUSB GZMA GZMB GZMK H1-2 H2AC11 H2AC17 H2AC8 H2BC11 H2BC12 H2BC9 H3C10 H4C8 HAMP HAND2 HAPLN1 HAPLN3 HAS2 HASPIN HBQ1 HCAR2 HCAR3 HCN1 HDAC11 HDAC4 HELLS HES6 HEYL HGD HHATL HIP1R HIPK4 HJURP HK3 HLA-A HLA-B HLA-C HLA-DPB1 HLA-DQA1 HLA-DQB1 HLA-DRA HLA-DRB1 HLA-DRB3 HLA-DRB5 HLF HLX HMGA2 HMGB2 HMGCS1 HMOX1 HOOK1 HOXA10 HOXA11 HOXA2 HOXA4 HOXA5 HOXA6 HOXA7 HOXB13 HOXB2 HOXB3 HOXB4 HOXB5 HOXB7 HOXB8 HOXB9 HOXC10 HOXC11 HOXC13 HOXC8 HOXC9 HOXD10 HOXD11 HOXD13 HOXD3 HOXD4 HOXD9 HPCA HPR HRH3 HS3ST2 HS3ST3A1 HS3ST3B1 HS3ST4 HS6ST3 HSD11B2 HSD17B6 HSF2BP HSPA12A HSPA6 HSPB1 HSPB6 HSPB8 HSPG2 HTR1A HTR1E HTR2A HTR3B HTR5A HTR6 HTRA3 IBSP ICAM1 ICAM5 IDI1 IDO1 IER5L IFI30 IFITM2 IFITM3 IGF2 IGF2BP3 IGFBP2 IGFBP3 IGFBP4 IGFBP5 IGFBP6 IGFBP7 IGFBPL1 IGFN1 IGIP IGLL5 IKBIP IL10 IL13RA2 IL17B IL17D IL1R1 IL1RAPL1 IL2RA IL2RB IL2RG IL6 IL7R INA INHBA INSM1 INSYN1 INSYN2B IQGAP1 IQGAP3 IQSEC3 IRF1 ISG15 ISG20 ISL2 ISLR ITGA1 ITGA11 ITGA3 ITGA4 ITGA5 ITGA7 ITGB1 ITGB3 ITPKA ITPKC JAG1 JAK3 JAKMIP3 JCHAIN JHY JPH3 KALRN KBTBD11 KCNA1 KCNA4 KCNAB1 KCNB1 KCNB2 KCNC1 KCNC2 KCND2 KCNE3 KCNE4 KCNE5 KCNH3 KCNH8 KCNIP2 KCNIP3 KCNJ10 KCNJ11 KCNJ12 KCNJ4 KCNJ9 KCNK1 KCNK12 KCNK3 KCNK4 KCNK5 KCNN1 KCNN2 KCNN4 KCNS1 KCNS2 KCNV1 KCTD16 KCTD4 KDELR1 KDELR2 KDELR3 KHDRBS2 KIAA1549L KIAA1755 KIF11 KIF14 KIF15 KIF18A KIF1A KIF20A KIF2C KIF3A KIF3C KIF4A KIF5A KIF5C KIF6 KIFC1 KISS1R KLF15 KLHDC1 KLHDC8A KLHL25 KLRC2 KLRC3 KMO KNDC1 KNTC1 KPNA2 KRT222 KRT75 KSR2 LAMB1 LAMB2 LAMC1 LAMC3 LASP1NB LATS2 LCAT LCN2 LCNL1 LDAF1 LGALS1 LGALS3 LGI3 LHFPL1 LHFPL3 LHFPL4 LHPP LHX5 LIF LINGO1 LIX1 LMF1 LMNB1 LMNB2 LMO3 LOX LOXL1 LOXL2 LOXL4 LPIN3 LPL LRATD2 LRFN2 LRFN5 LRG1 LRGUK LRIG1 LRP1B LRP4 LRRC2 LRRC25 LRRC4 LRRC46 LRRC66 LRRC7 LRRC71 LRRC8A LRRIQ1 LRRN1 LRRN4CL LRRTM2 LRRTM3 LSP1 LTBP2 LTF LUM LXN LY6H LY96 LYPD8 LYZ LZTS1 MAB21L1 MAD2L1 MAGEE1 MAL MAL2 MALL MAN1C1 MAOB MAP2 MAP3K5 MAP3K6 MAPK10 MAPK15 MAPK8IP2 MARCO MARVELD1 MARVELD3 MAST3 MCAM MCEMP1 MCF2L2 MCMDC2 MCUB MDK MEDAG MEGF11 MEOX2 METRNL METTL1 MFAP2 MFAP4 MFAP5 MFSD6 MGARP MGAT4C MGP MICALL2 MICU3 MMD2 MMP11 MMP12 MMP13 MMP14 MMP7 MMP8 MMP9 MN1 MOAP1 MOXD1 MPP7 MPPED1 MPZ MPZL2 MSMO1 MSMP MSN MSR1 MSX2 MT1H MT2A MTMR7 MTSS2 MTURN MX2 MXD3 MXRA5 MYBL2 MYBPH MYCBP2 MYH15 MYH7 MYH7B MYL11 MYL12A MYL3 MYL9 MYO1G MYO5B MYOD1 MYOG MYORG MYOZ1 MYT1 MYT1L NALCN NALF1 NAMPT NAP1L2 NAP1L3 NAP1L5 NBEA NCAM1 NCAM2 NCR3LG1 NDC80 NDRG2 NDRG4 NDST4 NECAB1 NECAB2 NECTIN2 NEFH NEFL NEFM NEGR1 NEIL3 NEK2 NEURL1 NEUROD2 NEUROD6 NFE2L3 NGB NGFR NHLH1 NIBAN1 NID1 NID2 NKAIN2 NKAIN3 NKAIN4 NKD1 NKG7 NKX3-2 NKX6-1 NMI NMNAT2 NMU NMUR2 NNAT NNMT NODAL NOG NOS2 NPAS4 NPR1 NPTX1 NPTX2 NPTXR NPW NRGN NRSN1 NRXN1 NRXN2 NSG2 NSUN7 NT5C1A NTN4 NTNG2 NTRK2 NTS NTSR2 NUF2 NUP107 NUSAP1 NWD2 NXPH1 NXPH4 OAS2 OASL OCIAD1 OIP5 OLFM1 OLFM3 OLFM4 OLFML1 OLFML2A OLFML2B OLIG1 OMD OMG OPHN1 OR14I1 OR2L13 OR4N4 OR51E1 OSBPL11 OSM OSMR OSR1 OTOS OTP OTUD7A OXTR P3H1 P4HA3 P4HB PABPC1L PABPC1L2B PABPC4L PACSIN1 PAH PAIP2B PAQR8 PARPBP PBK PCDH20 PCLAF PCLO PCOLCE PCOLCE2 PCP4L1 PCSK1N PDCD1LG2 PDE2A PDGFA PDGFRB PDGFRL PDIA4 PDIA5 PDK4 PDLIM1 PDLIM3 PDLIM4 PDLIM7 PDZD4 PDZD8 PDZK1IP1 PEA15 PECAM1 PER3 PGAM2 PGAP4 PHETA2 PHLDA2 PHYHIP PHYHIPL PI15 PI3 PID1 PIK3R1 PIMREG PITX1 PLA2G5 PLAT PLAU PLAUR PLBD1 PLCH2 PLCXD3 PLEK2 PLEKHA4 PLEKHG2 PLEKHG4B PLEKHH1 PLIN2 PLK1 PLK3 PLOD1 PLOD2 PLOD3 PLP2 PLPPR3 PLSCR1 PLVAP PLXDC1 PLXND1 PMM2 PNMA3 PNMA6A PNMA8B POLQ PON1 PON3 POSTN POU4F1 PPBP PPIC PPM1K PPM1L PPP1R15A PPP1R1A PPP1R1B PPP2R5A PPP3CA PPP4R4 PRC1 PRDM13 PRICKLE3 PRKCB PRKCE PRKCG PRKCZ PRLHR PROCR PROS1 PRPH PRR11 PRR16 PRR18 PRRT1 PRRX2 PRSS23 PSD PSD2 PSRC1 PTGDR2 PTGFRN PTGIR PTGS2 PTP4A3 PTTG1 PTX3 PVALB PXDN PXDNL QNG1 RAB11FIP4 RAB32 RAB36 RAB38 RAB3A RAB3C RAB6B RAC2 RAP1GAP RAP2A RAPGEF4 RARRES1 RARRES2 RASEF RASGEF1C RASGRF1 RASGRF2 RASL10A RASSF9 RBFOX3 RBM11 RBP1 RBP4 RCAN1 RCN3 RDH10 RECQL4 RELB REM1 RFTN2 RGCC RGS1 RGS16 RGS7BP RHBDL3 RHOC RHOD RHOJ RIDA RIMBP2 RIMS1 RIMS2 RIMS3 RIN1 RIPOR3 RNASE2 RNASEH2A RND1 RND2 RND3 RNF141 RNF150 ROPN1L ROR1 ROR2 RPL39L RPRM RPRML RPS6KA5 RPSA RSPO3 RTN1 RTN4R RTN4RL1 RUNDC3A RYR2 S100A10 S100A11 S100A3 S100A4 S100A8 S100A9 SAA2 SACK1D SALL2 SAMD12 SAMD9L SAT1 SCD SCD5 SCG3 SCN2B SCN3B SCNN1B SCRT1 SDR16C5 SEC14L5 SEC24D SEC61G SECTM1 SEL1L3 SELL SEMA3A SEMA3D SEMA3F SEMA3G SERP2 SERPINA1 SERPINA3 SERPINE1 SERPINF1 SERPING1 SERPINH1 SERPINI1 SERTM1 SFRP2 SFRP4 SGIP1 SH3BGR SH3BGRL2 SH3GL2 SH3GL3 SHANK1 SHC3 SHCBP1 SHD SHH SHISA7 SHISAL1 SHISAL2B SHROOM3 SIDT1 SIGLEC9 SLAIN1 SLAMF8 SLC11A1 SLC14A1 SLC15A2 SLC16A10 SLC16A3 SLC16A9 SLC17A7 SLC17A9 SLC1A1 SLC1A2 SLC1A4 SLC20A1 SLC22A17 SLC24A3 SLC25A18 SLC25A41 SLC25A48 SLC26A2 SLC27A3 SLC2A10 SLC2A13 SLC2A4 SLC2A4RG SLC30A3 SLC32A1 SLC35F3 SLC47A1 SLC60A1 SLC6A1 SLC6A17 SLC6A7 SLC7A14 SLC7A4 SLC8A2 SLC9A2 SLIT1 SLITRK2 SLITRK5 SLN SLPI SMAD9 SMIM18 SMIM3 SMIM43 SMIM45 SMOC1 SMS SNAI1 SNAI2 SNAP25 SNAP91 SNCA SNCB SNCG SNORC SNRPB SNRPN SNURF SNX31 SOCS1 SOCS3 SOD2 SOD3 SOWAHA SOWAHB SOX8 SP100 SP140L SPAG17 SPAG4 SPAG5 SPARCL1 SPATA17 SPATA18 SPC24 SPEF1 SPINK1 SPINK8 SPOCK1 SPON1 SPON2 SPP1 SPRY1 SPTB SPTBN2 SPX SRCIN1 SREBF2 SRGN SRPX2 SRRM3 SRRM4 SST SSTR1 SSTR2 ST14 ST6GALNAC1 ST8SIA3 ST8SIA4 STAB1 STAC STAR STC1 STEAP1 STEAP3 STK32B STUM STX1A STX1B STXBP1 STXBP5L STXBP6 STYK1 SULT4A1 SUSD2 SUSD5 SV2B SVOP SYCE1 SYDE1 SYN1 SYN2 SYNGR1 SYNGR3 SYNPO SYNPR SYP SYT1 SYT16 SYT4 SYT5 SYT9 TACC3 TACSTD2 TAFA1 TAFA2 TAFA5 TAGLN TAGLN2 TAGLN3 TBR1 TBX15 TCEA3 TCEAL2 TCEAL5 TCEAL6 TCERG1L TCIM TCIRG1 TDO2 TEAD3 TENT5A TENT5B TET1 TF TFAP2B TFF3 TFPI TGFB2 TGFBI TGFBR3L TGIF1 THBD THBS1 THBS4 THRA TIMELESS TIMP1 TJP2 TK1 TLCD3B TM4SF1 TMC3 TMEFF2 TMEM100 TMEM125 TMEM132D TMEM151A TMEM151B TMEM154 TMEM158 TMEM170B TMEM176A TMEM196 TMEM255B TMEM278 TMEM35A TMEM45A TMEM47 TMEM59L TMEM63C TMEM71 TMEM8B TMSB10 TMSB15A TMSB4X TMT1B TNC TNFAIP2 TNFAIP6 TNFRSF10C TNFRSF10D TNFRSF11B TNFRSF12A TNFRSF14 TNFRSF1A TNFRSF4 TNFSF18 TNK2 TNMD TNNI1 TNR TOM1L1 TOP2A TOX TPD52 TPM1 TPM2 TPM4 TPPP TPSAB1 TPSB2 TPX2 TRAM2 TREM1 TRH TRHDE TRIB3 TRIM67 TRIP10 TRIP13 TRIP6 TROAP TRPC5 TRPC6 TRPM8 TSC22D1 TSHR TSPAN7 TTC12 TTC9B TTPA TTYH2 TTYH3 TUBA1C TUBA4A TUBB4A TUBB6 TUNAR TWIST1 TXLNB TYMP TYMS UBE2C UBE2QL1 UBE2S UBE2T UCN2 ULBP1 ULBP2 ULBP3 UNC13A UNC13C UNC5A UNC79 USH1C USP54 VAMP5 VAMP8 VASN VASP VAV3 VENTX VGF VGLL3 VIM VIPR2 VSNL1 VSTM2A VSTM2B VSTM2L VWA5B2 VWC2 VWC2L VWF VXN WASF3 WDFY3 WIF1 WIPI1 WNT10B WNT7B WSCD2 XKR7 XKR8 YBX3 YJEFN3 YPEL4 ZC3H12A ZC3H12B ZC3HAV1L ZCCHC24 ZDHHC12 ZDHHC22 ZFP36 ZFR2 ZMYND10 ZNF217 ZNF365 ZNF367 ZNF488
Column: DataSheet2.CSV--Unnamed_0; DataSheet2.CSV--genes
Caption: Click here for additional data file

Paper: PMC9033168
